Paper: PMC8403768 (part 1 of 2)
Source: Rummagene, which extracts columns of genes from supplementary tables. Genes are given as human symbols even where the study used another organism, and not in the table's order.

Column: mmc3.csv--gene
Caption: Supplemental Table S2
Genes (2150): HDAC11 NUP210 NKD1 ZNF280B IKBKB ASXL1 VAPA CA8 ZNF225 MEGF10 BDH2 MEGF8 GDPD1 ZBTB7B AURKA TWIST2 HSP90AA1 RTL5 DNAH17 CD276 MVP PPM1F GSTCD MIS18A DYNLT3 DDI2 SPANXB1 IGFN1 RPL39L PPP4R4 CES3 PRLR ZSCAN2 POMK FERMT3 OTOGL BTBD10 RASA4 TAPBP APOE FKRP SIPA1L2 LMBR1 HPS3 ENPP1 TVP23C OCIAD2 USP8 BAG5 TDP1 C1S GRK3 CHST15 WDR53 PWWP3B BRINP1 KIRREL3 FGD3 NOM1 BCAS3 IRAG1 DES AGT SACK1D ZNF860 APOBEC3G TMEM184A RSL24D1 HK2 CBX4 XPNPEP3 CBX6 TSC22D3 DCBLD2 SEL1L KLHL12 CEP170B GINS4 RENBP QARS1 ADCY2 BTN3A2 ZNF841 DOCK5 TRIP13 ABCC10 NEGR1 ZNF473 SLC1A5 MAN2B1 ZNF791 SMOX PLEKHM1 ATF7IP PLPP4 PAM EIF3K TUBB2B RNF157 GABRG1 CRYBG3 WDR20 RUBCN ZDHHC7 KIF3C ITPK1 RALBP1 CKMT1A OTUB2 TMEM271 HPSE WNK1 PHETA2 MGAM ATOH8 KLHL14 VPS16 TMEM92 KCNIP1 PRSS51 PLOD2 STRN4 SBK1 RPL4 SCAMP5 GOLGA5 FMO5 NMB EPHA2 GP1BA EPYC C6orf15 ALOX5AP GCNA TSPAN5 BASP1 GTF2E2 COL3A1 FOXRED2 ZNF70 KCNK5 H2BC5 CERK ZNF283 SEMA3F NAPA ORC3 COL12A1 ATAD5 STING1 ALCAM NCBP1 HS1BP3 TPM1 ISY1 MROH6 ZER1 CAST CIP2A KIF3B CMPK2 PPP2R5C RIMS4 PCDHGB6 DOK6 DECR1 AK9 YPEL5 TASOR PGM2L1 FAP USP15 POLL BORCS7 NAA50 FAM20C NFE2L1 TBK1 PIERCE2 NDUFAF1 PIP5K1A RHBDL2 MAGEB17 NWD1 DAAM2 HORMAD1 SLCO2A1 LIPE EIF5 CELF1 NFAM1 PRTFDC1 ZBED4 MELK PPP1R1A DOCK8 TMEM63B DGKG TP63 RHNO1 THAP12 ZNF367 ALDH2 GSK3A PCNP FGD2 GATD1 CEP131 ATF5 ADAMTSL2 RCAN2 FDXR SLC20A2 NPPB GPX3 CMBL SIGIRR FGD6 MITF MNMIP1 ERBB3 ADAM12 SPTLC2 WWTR1 LRRC58 ADM5 ARMCX5 FST CDAN1 KDELR1 ANAPC1 FADS6 TRIP11 RIN3 CLIC2 ANXA8 EPB41L2 COL11A2 BCR BCAM PSG5 BACE2 MS4A15 ARHGEF4 FKBP9 ERO1A NEFL EIF3H ENTPD6 FJX1 IKBKE S100A11 MYLK2 CAPN6 TMEM43 TFDP2 PIGBOS1 ARHGAP19 MOV10L1 CCN3 CLGN PDIA4 NOMO3 QPCTL RNASE1 PPP5C MAP3K7CL CCDC25 NAPG AFAP1 RUNDC3A OR2I1 DMKN SLC9A9 KCP ASPH ZNF311 VPS51 RAPGEFL1 DCTN1 MSL2 MYO1D PPP1R1B ITGB4 LGMN DACH1 MYL2 AXL KRT14 DCAF12L1 BICDL1 GREB1 CDCA4 PRSS23 ADAMTSL1 HOXC13 LAMC2 TSPOAP1 P3H2 IGFL4 PRTG ALKBH1 ARL6 GOLT1A ZXDB SYNE3 MLKL PLEKHO2 ZNF83 CAPG CASP9 COL22A1 SLC2A6 AOAH EPN3 RPLP1 EMILIN1 SP140 INHBA UBE2L6 PTPRR NKAIN4 CDK20 ST6GAL2 ZNF404 COL16A1 ACTL6A GATA2 RASSF1 NTNG1 GPER1 PRSS2 PELI3 TBX4 ITGB1BP2 BEX2 KCNH2 CDC42EP3 PTPRJ GANC STRADB PAK2 MAPRE1 GRWD1 CORO1C EVPL RINL PRKCI TBCCD1 RABGAP1L STRA6 VOPP1 MBNL2 CCNK GARIN2 ARL6IP5 HIGD2A SDC4 GTF2E1 CCDC74A SLIT2 SMIM1 TTC7B SPPL2A SULT1A1 MCAM PRDM2 SFXN3 GTF2IRD2 SLCO1A2 VMP1 IGSF3 GSN SETD3 MATK DMTN PSMB10 MET DENND1C KLHL26 JAM2 NSD3 GPR160 ZNF566 NAP1L1 CEACAM19 KLHL5 NSMAF MARK3 WNT3A TXNDC5 ADAMTS5 SLC43A3 SEC14L2 ANXA2 WDR31 CYP27A1 ARVCF CRLF2 CABIN1 AQP7 LBP TBXA2R ANAPC13 UQCC1 SLC15A3 SYNDIG1 ESCO2 PPIL2 PSAT1 CD9 IFI44L CHP1 GNB5 SAMD9L TMEM266 STEAP3 VGF H2BC4 ALOX5 STX3 TUBB6 SNX19 LARGE1 WHAMM PPP1R13B PPIP5K1 HECTD1 SYTL3 SRGAP1 HSD17B1 COL13A1 PMEPA1 PCID2 RPL30 SLC7A1 MT1E FUZ PCDHB6 MAP3K20 FERRY3 LLGL2 PODXL2 EPHB6 SACK1E PIK3CB NLRP5 PARP10 TWSG1 FBXL14 NMD3 RGL1 ATP2B3 B2M YARS1 CYB5R5 ALDH1L1 ONECUT1 VPS26B CEP126 ERCC2 MPHOSPH8 SHANK1 GALNT11 ACTBL2 UHRF1 UBE2QL1 HOMER1 ZHX3 PTPN11 OLFM1 GNS GPR62 FBXO25 MTFR1 CFAP95 HLA-A GANAB PPP1R1C RIBC1 GOLM2 P3H3 CFHR3 CHRNA4 TEK VPS13D DNAJC17 MUC15 ADGRG1 PKP3 ACVR1C TXNRD2 CCDC32 ZNF154 CALU ZNF575 GUCD1 PDZRN3 NUP35 OSBPL10 TEX13C TBC1D23 EIF4G1 GPD2 RDX TMPRSS3 CDH24 TPGS1 DHRS1 FOLR1 ARHGEF10L PPFIA3 NUP155 VIPAS39 IDH3G RETSAT GAREM2 SMAD6 LMBRD2 GFRA1 RBP1 CDKN2B PRKCH TIMELESS BBC3 ZFYVE19 CD37 PSG8 MARCO MYOF AP2A1 CD248 TM9SF4 TRIM2 BCL11B KIRREL2 MEF2C FAIM STARD10 INPP5D NECTIN2 GPRIN2 MUC20 CKMT1B SCN2A DDR1 CDC42BPG PPM1L BGN TNC NEK6 PRB3 OPTN IL13RA2 TGFB2 DYSF HECW1 FBXL15 NTM SERPINA5 TINCR ATOSB TMEM143 BAG4 IL22RA1 IRX6 WDR25 FOXN3 SLC25A21 ARMCX1 ODF2L ROR1 MTHFD2 FGF21 DHX34 CARM1 SLC24A4 ITGB2 PRDM1 STMN3 TP53BP1 RTN4RL1 HTR1D FNDC3B BTN3A1 CYTH4 ZSWIM9 STK32A TMEM132A ERFE BLOC1S6 TDG DHRS7 SMIM19 MLPH ZDHHC1 MTA1 DPF3 PSD4 QTRT2 HERC3 UBE2G2 GXYLT1 WFDC2 PPP2CB ARHGEF16 ACSM1 RABL2B TRPA1 CEP128 IFIH1 LTB4R ALDOA AQP1 TSEN15 ASTN1 UBE3C ZNF280D SH3GLB2 ZNF703 GOLGA6L10 STAG1 DENND5A ATXN3 ZHX2 RNASET2 ALKBH7 LSG1 ADAMTS7 KLHL30 INTS9 FUT8 PTPN18 SERINC2 TCEA1 PATZ1 ACAA1 PVR NECTIN3 ASPDH SOX6 ANG ZNF600 IL34 PCK2 NALF2 DNAJB6 ZEB2 TRIM59 SQOR MAPRE3 TNIP3 PML HOOK3 CCPG1 ERLIN2 PANX2 EIF4EBP1 APLP1 MGAT2 TLCD4 ANK3 HNMT HSD17B11 NAPRT ZFP82 AKTIP KCNB1 TBL1X CNTNAP1 LETM2 PTPRB C19orf81 AIFM2 SMARCD2 NCAM1 RRM2B APP SIAH2 CHRM4 ATP8B4 KLC3 SAMD4A PSMB8 BEX4 KYNU VPS8 LNX1 ADAM28 JAZF1 TGFBR2 PSMC3IP FSTL1 SERP1 MMP20 TNFSF9 RBP7 TXNDC12 NANOS1 GPR87 RILP FBXL7 CD59 RASSF3 PLA2G4A FOSL2 NFKBIL1 MROH2A FHOD3 RNASEH2C BCAN NGEF UBXN8 TUBGCP3 NPFFR1 ZNF853 DUSP9 PCIF1 ESM1 RNF13 PHF21B TRIM36 MID1 VRK1 PIK3R3 B3GALNT1 GEMIN4 KCNK6 BPNT2 TCFL5 CALHM5 SNX1 SFRP1 ISG20 PHETA1 MLXIPL MRPS22 HIC2 SCARA3 TRIM22 PPP1R13L TACC1 OR51B5 TPRA1 FAM227B NDC1 ADGRA2 LAMA4 ZNF365 RNF217 NFIB NFKB2 RRAS OSBP2 RHBDD2 P2RX7 GNG4 ZNF33A IRF1 ZC2HC1C RCC2 CDH2 BABAM2 CDC45 CASP4 MFN2 LACTB RAB17 MN1 ANO2 HLA-B ANXA8L1 KCTD19 RNF150 STPG4 ARHGAP35 NDRG2 SYCP2 DPP4 RTF1 SLC37A1 RUVBL2 IZUMO1 SHROOM1 PLEKHG4B JOSD1 AMPH MYH3 GNAZ USP13 ARIH1 ULK3 STXBP2 DHFR2 FRMD5 AP4S1 ASMTL JAM3 NQO1 CLMN FRK EIF2A SLC47A1 LOXL2 EXTL3 PLOD1 DNAJC5 SELENBP1 PRSS55 GREM1 TOMM70 TP53I3 TIAM2 PI3 PCDHGA2 REC8 SPDYE2 ARL13B ZNF114 BMPER BORCS8 CD47 FBXO45 ASS1 OGFRL1 SLC5A12 NDUFB1 EEF2 SLC41A3 DVL3 IL15RA XDH HEPHL1 UACA LAMC3 CEBPD VSIG10L NRG1 EBF3 IGFL3 CIB1 SMPX CPT1C GASK1B GGTLC2 PLEKHA6 TSLIG3B ESRP1 PFN2 CCDC92B ATP5MJ TMEM179 CSF2RA LEMD3 INF2 MB21D2 OXTR HID1 ACTG2 PLEKHM2 SHE FOXM1 BCL2L12 CCKBR UAP1 DEPDC1B FAM120C SYF2 SERPINH1 SLC13A3 IGSF22 KCNC3 APMAP CTSL PCDHA5 TRAM2 CORO6 USP10 CEP76 SCRN2 PAPPA CPA4 KHDRBS3 UNC5D TSPAN9 MXD4 PSG9 PDZD7 VAT1L DGCR2 RBL1 KIF19 TRIM58 NADSYN1 CEP70 ABCB10 CDKN1A CCDC88B OSBPL9 TFG LMBRD1 HAPLN1 RASGRP1 KCTD8 MANEAL ZNF497 PCDHB13 FOXP1 CLK3 FAM216A MAK16 NIPSNAP1 CIBAR1 EZHIP SLC30A8 KCTD9 C11orf96 PCDHA7 GYG1 AMH ZNF513 MIMS2 ZNF738 KAZN CKS1B SRP14 SUDS3 ASIC4 PROSER3 PKHD1 CALM1 TTPA CBR3 RTTN SOD3 REEP2 PLCB2 PIEZO1 BEGAIN B4GALT4 ARMC1 PDE6A TLR1 TMEM41A OSMR COPG1 TENM4 P2RX6 ATP11B TMEM52B VRK3 RASSF6 FANCA COPB2 WFDC1 ADGRF1 LARP6 ZNF385B PARP6 KCNJ14 DDB2 HRH2 RGS14 SNX33 VAPB CCDC24 HTRA1 CD33 FNDC7 CFAP36 SHFL EN2 IL17RC MAVS BDH1 GLRX5 SYTL5 SKAP2 CPOX PIK3IP1 LAMA3 ASAH1 PLPP2 EID3 G3BP2 SDC3 GFY GULP1 RSPO4 PDE1C TMEM101 RCOR1 SLC4A5 CLIC3 CCDC9B RND2 CBX1 SIGLEC10 MMP2 CTXND1 MYNN RALGDS RRAS2 ALDH6A1 CHCHD10 HLA-DPA1 ESRRG MAGEA3 NMRAL1 SORCS1 UNC5CL FSTL4 ZNF780B HACD1 CACNA2D4 MARCHF10 COMT DNAH2 COL28A1 IFI35 PAAF1 RSPH3 FAM217B ICAM2 TTI1 DENND2C EMC10 CKAP4 NTN1 ADO TNFSF15 HLF OVOL2 TIAM1 FBXO46 TRAPPC9 KALRN LRRN4 ZNF430 LGALS3BP PLAAT1 S100A4 SPIDR ANKRD11 FAAH2 STX10 VAT1 RAC2 CIB2 CSGALNACT1 SPMIP9 TRANK1 SRP54 NSUN3 TRPM4 FRMD4B COL9A2 PCTP AMPD3 PODNL1 MED15 CNKSR3 POFUT1 JAKMIP2 TRPM8 PDGFB MDM2 SLC26A9 MMP12 DENND6A CERT1 WRN NSD2 CYP39A1 NCK1 MYOM3 ADAM9 FBXO2 NTF3 GSKIP CEP63 RAG1 CEBPZOS MATN2 LIME1 OTUD1 MFSD6 HDAC8 ZNF33B ATG2B TTI2 RASAL1 FUT1 NCEH1 REPS2 PHF19 IL32 GRIN3B DDR2 NCAPG2 PAX9 RARRES2 CLASRP SFTPD GTF3C3 PLEKHD1 AJUBA AOX1 FOXS1 COA8 TSPYL2 DTL ARL4C KIAA1217 PASK BMP1 GABRA2 EPHX1 TULP3 DMRTA1 CEP250 GOLGA7B DEFB124 JUP CACFD1 GTF2A1 FER1L6 ZNF45 CDH8 VPS35L SKP2 ALDH16A1 CSTA SVIL ZBTB21 POLD4 KAT6A E2F1 HR SLC37A2 LTB4R2 ODAPH KCNAB3 GRM8 GLP2R GCNT1 VLDLR SHF MGST2 POU3F2 NLRP1 MAPK1 RAD51AP1 NDUFA3 L2HGDH MYO3A TTBK1 PIP4P2 CNTN4 P4HA1 RIGI MARCHF4 SLAMF7 BRF1 SLC26A11 SLC44A5 CLDN4 PLA2G7 SYNM EYA2 TMEFF1 ALDH1L2 PPP4R1 KCNJ4 MAML2 BTBD7 SENP5 AREL1 NDRG4 HEBP2 SCX RAB38 DLEU7 ACOX1 ANO9 IGFBPL1 KPNA4 TMED10 DOK4 CRIM1 SBK2 SNAP23 ABCB4 ZC4H2 NEBL DEF6 TRMT61B NPHP3 ADCY1 PCSK1N LMNB2 BPIFB4 UBA5 MAGEL2 PAX2 YDJC GPR27 LY6K RTCA ALPK2 OXGR1 SLC49A3 HUNK FGF18 COL5A3 GRIN2A ADAMTS8 POGLUT1 FANCD2 RAB11FIP4 USP31 CDA IL7R C17orf67 HTR3A FAM174B POLR1G AHSA1 PTN DNMT3B MMP24OS DDIT4 SORCS3 ARID3B TOM1L2 KCNJ15 TIPE3 PTPRM SMARCA1 PPP2R3A FGF2 HMX3 SLC35D2 HAUS5 NOS2 ACE PYCR2 SP110 MSRB3 ZFYVE21 PGM5 SDR39U1 ARMC8 BTBD16 ANGEL1 NUP58 MTMR1 WARS1 KLHL3 CLIP3 SCAF1 ELMO3 C1QL1 FAM234B CZIB NCBP2 BEND3 XAGE2 MYBL1 C1orf116 GNG2 ZNF526 NRDE2 ECE2 CELSR3 MRAS ELFN2 PRKN CRY2 ETV7 ZBED2 LAMA1 GOLIM4 HCLS1 FBLN5 DMC1 SRGN SLC10A4 COX5A RAD52 POU6F2 DDX24 C3 DLGAP4 NDUFV2 OPA1 GMFG SPTBN5 PDGFC ADRA2C PHLDB2 TBCK NEU4 RPGRIP1L DNAJB11 HPCAL1 RASSF4 PPP2R2A RUBCNL STAT6 GALNS CDCA2 ACSM3 PDE3B RTN1 SANBR FAT1 ANLN RASIP1 LENG1 TMEM131L KCNT1 PLEKHG4 ABTB1 KLHL25 PRR12 SLC27A6 PAGE1 TRIML2 ZNF614 RIOX2 AP3M2 TMEM185B YTHDF3 IRGQ FAT4 CAMK1G LOX HLA-DQB1 IFI27L1 RFX5 PRKDC ONECUT3 HDHD5 SAE1 PDIA6 GRAMD1A SORBS2 CARD6 UBXN1 TUBA3E JPH1 DYNC1H1 CAD LUM SOX2 DRD1 COX6B1 CHD5 PRMT1 DLG2 XRCC3 IL11 SOX17 GLUL ASPHD2 MAP1A SLFN5 MINDY1 DZIP3 MAPKBP1 ECT2 ADAP2 CCDC134 MTHFD1 FRMPD1 LARP4B DNAJB13 GBP4 MMP16 CENPV GPRIN3 TMEM144 S100A6 ZNF783 WDHD1 SMPDL3B QSOX2 FAM110D TNFSF12 C15orf40 GPR156 KRT7 RABEP2 LPP GABRB3 UFC1 RNF207 GINS1 GALNT8 KLC1 RAB6B ARSD TECPR2 ADORA2A TRAF3 CCDC80 H2AC6 APCDD1L CLEC2B EXT1 CIRSR EARS2 DSN1 WNK4 CALM3 CDK5RAP1 TUBA1C CCDC28B CDYL STAT5A SUSD5 CATSPERG SNCG GPR176 ST3GAL6 POLR2J2 TRIM14 MAGEA10 ERCC1 CAMK2N2 GPC6 SCD5 DUSP10 H2BC21 ERLIN1 MAP2 ANXA4 MICOS10 ZNF75D SOBP HMGXB4 KISS1 FGFRL1 HGSNAT KCNQ2 COTL1 TMEM245 PCDHGA11 GABPB2 SH2D3C TMEM47 ANKRD9 EIF5A2 GPNMB HAVCR2 RASD2 ASXL3 ITFG1 TM4SF1 MAP3K6 ISM2 DNAJC18 CAPN1 COLGALT1 IQCB1 KLF11 GYS1 ZNF814 WNT9A DPY19L2 PBK RAP2B CDH13 ARHGEF2 TMEM51 KIF5C ADGRE5 ELP3 YEATS2 CLUL1 LAPTM5 TPD52L1 NAGA TPD52L2 CLPSL1 DMWD NACAD PDZD8 SCN4B YY1 MAPDA KSR1 PDXP IL1R2 TMEM108 LAMB3 SEPTIN6 ZNF280A NECAP2 ZNF300 NHSL1 PNMA2 C3orf80 SLC18B1 SQSTM1 FKBP4 ZBED1 DMPK MBTPS2 MGMT RCAN3 KLF2 ZNF574 FOXF1 ADAMTS12 MBTPS1 ADRB3 RNF26 RBM42 S1PR2 WNT5A TERF1 FSCN1 OSR2 HMSD LRRC4B ABCA7 SERPINF2 CAMK2D DNAJC1 RBM48 PDE7A CPSF2 ZRANB1 ACTN1 GEMIN2 CCDC92 EZH2 PACSIN2 CCDC117 MMP15 TMEM37 FLRT2 CYRIA TOP1 GOLGA7 FOLH1 IVL CTAG2 COMMD2 SLC35A5 SYT1 CRKL C14orf132 PAPOLA SRPX2 MISP XRCC1 PNRC1 IFT122 CTSS METTL4 SYK ITGAM LRRC69 FRMPD4 COLEC12 NMNAT2 CTHRC1 PFAS GSR MSANTD2 PCDHB8 CDH4 PLCXD2 CLDN5 GTF2H3 TFF2 PCDHA10 SLC9D1 SPACA6 EML2 IVD LSR PDGFA RAB11FIP1 FBXO22 KIAA2013 PHLDA3 HASPIN DNAAF11 LTB DOK7 ITFG2 DHRS11 EFNA2 B4GALNT2 CD70 TMEM128 POLQ RAB31 OSBPL1A PLPP5 PPP4R3A GDF15 TSPAN1 TNFRSF14 NPFFR2 SLC43A2 GNG12 FGD5 CT45A1 DBR1 MICAL3 VMAC PIM3 PARVB LCTL SAT1 KNDC1 PLEKHB1 TOB1 LRRC4C CTCFL ZNF512B LYPD5 FNTA SUN2 PLSCR4 LGSN CYP4F11 RFLNB KCTD21 TAP1 WDR81 PSG4 FBF1 PAGE2 POMT1 SLC25A34 C20orf204 CCDC85C SP100 GTF2IRD2B TRADD RTL6 EVL PLXND1 GBP3 MMP9 PSMB9 MTCP1 LAMP3 MMP13 NUDT18 RASGRP4 PTGIS UBE2V2 SNX29 ACCS PHF20 FMN1 ISCA2 ZNF85 PACS2 POLD1 DIAPH3 PITPNM3 HOXD11 KLK6 EHD2 DZIP1L CDK5R1 DDHD2 SELENOW SULF1 RPS27L HAP1 EFHD2 RNF187 NAT16 ROBO4 GGH SNAPC1 DHX32 TBX3 B4GAT1 CLEC11A SAPCD2 FADS1 DEPP1 ADGRE2 JUNB SDHAF4 MTCL1 GPA33 PCDHA1 CCDC74B PDCD10 CHEK2 NYAP2 THEM6 SMG9 PARPBP TFRC DDAH1 GPAT4 SLCO4A1 ZNRF3 VPS36 NOS3 PLCB4 SUSD2 ZNF587B PLAGL2 BICRA GATA5 CAB39L CXXC5 RECK ZNF100 SURF1 CFDP1 CDK5R2 KIAA0040 ANXA9 PDGFD PLPBP SELL MYPOP MBP WDR73 TCTA LIN52 ALDH3B1 STYXL1 SAMD9 TRMU TGM2 POGLUT2 HOXD10 IVNS1ABP PLXNC1 NMI CCN1 NTN4 NUP50 DNAJA3 UNC13D UGGT1 CHRAC1 FILIP1 SNCAIP GALC BCAT2 CKB NUDT16 BCL2L15 HTR2A PIGB IFT70B PTPN21 RCN3 RNF227 TUBA1B RANBP1 GALNT17 SHISA9 PDPN PTPRF VPS39 FYTTD1 PLA2R1 DARS2 EPS8L2 RFC4 COL20A1 PRICKLE2 VPS18 XPOT CRACR2A PTK2 SH3BGRL CDC25A SLC30A4 ADGRL4 KRT75 PLD4 UBE2T POLE2 IFIT3 QSOX1 RRM2 SSC4D TIMP3 CADM4 B3GALT4 C5AR1 CCNDBP1 RAB2A ADIPOR2 PKD1L2 SPX ZNF708 DYRK1B LYPD1 NDUFB4 JPH4 STOX2 CDC23 RBPMS ERF TRIM47 ZBTB42 ETFA NDOR1 TNFRSF8 NECTIN4 SLITRK6 ZDHHC8 YPEL2 GNAL ABCB9 SELENON TMEM39A ASB9 DENND2A TPX2 RAB12 BIK BCL2 ZNF492 EXO1 GABARAPL1 NLRP11 MCM4 SARDH MGLL ASH2L RAB27A ZAN CYP1A1 EVA1B STYK1 SGMS2 NCAPD3 TRAF3IP2 LIN37 DNAJC16 CA11 DOK3 TRIM29 PIGX SEPTIN3 NCAN SPP1 YBX2 VSTM2L CCDC69 SIVA1 CARD16 RNFT1 TYRO3 TCEA2 NFE2 DNAH5 OASL ENTPD5 SLC12A9 MX2 VIPR2 SGK1 FAM3C PCDH7 GNB4 ABLIM3 DCAKD GBGT1 SEC23A CIMAP3 ZDHHC15 HLA-DPB1 SLC1A3 CILP2 SPATA31C2 B4GALT6 CCDC18 PTPRC RFC5 GSK3B VAMP8 EXT2 NELL2 CFL2 SLC25A6 AFG3L2 DICER1 PMP22 TM9SF1 PCDHB16 FANCM WNT11 HKDC1 PKM PHYHD1 SMC4 VCX ITGBL1 AKR1C3 ARHGEF33 ARG2 ZNF850 PRDX3 LYPLA1 NFS1 CATSPER2 IARS1 CACNG6 MFSD1 VASN LAMC1 ARMH1 DLL3 EME2 ZXDA CYP2E1 CRACR2B KIF26A CAV1 TFEB FBXL13 ZNF587 TUBA3C CSPP1 BMF CSPG5 CDC42BPB PARP8 ZNF277 C5orf46 NPTXR CNTNAP2 CNTNAP4 SYN1 SLC44A3 ABCA10 SLC46A3 STMN2 EDIL3 ADGRA3 CLPX LCK CINP KCND3 CLDND1 KIAA1755 HTRA3 GRID2 IYD MBD4 TSPAN11 DNAJC4 FAM117B MT2A PEX16 NCSTN RHOB PSMC1 SNCB EDN1 PHYHIP SERPINB5 IL15 TTC8 TTL SEPTIN14 TNS1 TLR6 MLLT11 CLCN6 SPHK2 NBPF1 RPE65 SELENOT LGALS3 EMC1 MAP1LC3C SLC12A8 TLN2 SNRPD3 TDO2 HDAC9 RET PTPN7 TCN2 TCIRG1 CYP4F12 MAT2A BLTP3A RNF43 GABRA5 PRNP TGFBI ABCC3 ZNF440 SMOC1 THBS2 MON2 CARD11 ATF6 FGFR1 FGF14 AFAP1L2 NIPAL2 ZNF639 PALD1 PLEKHG1 LGR5 RAB11FIP5 LMO2 SYTL1 CARD14 POGLUT3 CSE1L RXYLT1 ATP6V1A THBS4 RASL11B ANKRD6 SLC17A5 ATP2B2 COL4A3 OCLN AK4 AGER FUS LTBP2 ATXN10 FGFBP3 AKT1 PLCXD1 IGF1R CSF2 ANKDD1A ITGA5 EIF2AK1 PLEKHA7 BARX2 SLN BTN2A2 LEO1 UBL7 TMT1A HMX2 TSC22D2 KCNN4 EIF2S3 ACP6 DHRS2 CBLN2 ZRSR2 TAFA5 SORL1 TEDC1 PLD1 DNM3 TSPAN7 NUP62 SPIRE1 KRT86 C14orf39 CDH11 DTNBP1 PLXNA4 PLAUR PAX7 KCNC1 LMO1 SDC1 PGPEP1 GTSE1 NUBPL PLXDC1 BIRC3 USH1C BIRC7 KIF18B SLC25A29 G2E3 HEXA DHX35 UBR7 PAGE2B DEPDC1 ETV5 TENM3 SENP2 CXXC4 SEC11A ADCYAP1R1 LDLRAD4 GLMP FAS GALNT2 C22orf39 TMEM59 LARS2 ADAMTS3 GALNT16 RHOBTB1 ALDH4A1 ZMIZ2 ORAI2 MAN2A1 GPAT2 SCN10A MFAP5 WDR72 IFI44 AGPS SPEN AMDHD1 EIF4A2 MKNK1 ABAT OAS1 RPRD1B ZC3H14 DEPTOR IGF2BP2 TBX10 VDAC3 YLPM1 BHLHE41 CHST7 ATP13A3 ATOSA TTC39A NMNAT3 ZC3H4 PHF5A ESYT3 FBXO42 ECI1 TJP3 ENKD1 PCDHB9 PLXNB3 BAG1

Column: mmc3.csv--symbol
Caption: Supplemental Table S2
Genes (2149): RIMS4 ADAMTS3 CINP MFSD1 ZFP82 GPR87 SLC44A3 FUT8 IDH3G COLGALT1 HPCAL1 RUBCNL ZNF614 KLC1 RAG1 NCAPD3 IL22RA1 ABCB10 ZC3H14 PLOD2 MAN2B1 ELMO3 TAP1 EIF2A POLR2J2 FOLR1 EFNA2 COMT ZBTB7B FHOD3 TOMM70 EZHIP PVR BIRC3 CELSR3 PRDM2 ECI1 MLKL TMEM132A LMBRD1 KLHL12 WDR53 MICAL3 PSMB10 TLN2 GBGT1 RABEP2 ZNF280B FAAH2 MPHOSPH8 REPS2 FANCA ATXN3 FGF18 NSUN3 ZER1 HAP1 CLGN PAX2 SIAH2 COPB2 BGN ARMCX5 ZDHHC8 ZNF574 SUDS3 TSPYL2 SLC5A12 GPAT4 ASPHD2 ABCC3 MYO1D RASSF1 CLDN5 GLRX5 PCDHGA11 BDH2 SEC23A GALNT2 GRID2 ARL4C TPD52L1 FANCD2 TRIM22 TMEM128 SIGLEC10 CEP170B ARID3B AOAH KLHL14 EIF5A2 ASPDH TUBA3E CDH13 SLC7A1 ZFYVE19 HOXD11 GRAMD1A LMNB2 HLA-A KCNK6 XPOT ZNF492 MAPK1 CTHRC1 PAX9 CBR3 GEMIN2 MTFR1 HIGD2A AFAP1 POGLUT1 AURKA NDRG2 NTN1 FRMD4B CCDC85C FAM20C MARCHF4 MIMS2 CPT1C CLDND1 GGH SYF2 TCEA2 TUBB2B CCDC18 DNM3 GFY PSAT1 NDC1 LAMA4 FKBP9 PLEKHG4B ACOX1 ZNF83 SDC1 C6orf15 PRB3 ATOSA EXO1 AMDHD1 NCAPG2 OSBPL1A KCTD21 SEMA3F PIK3R3 CDAN1 KHDRBS3 FSCN1 VIPR2 ABLIM3 BTN3A1 TUBA1B CDH11 RNASE1 GSTCD B3GALNT1 ZNF283 RAB17 TMEM179 NIPSNAP1 ADGRA3 SAMD9 SLC43A2 LRRC58 HMX3 RASA4 ATXN10 S1PR2 TGFB2 ACSM3 ZNF587B SPEN ANKRD6 P3H3 PTK2 NEGR1 CEP126 CCDC74B NPHP3 MYPOP TBX10 NAPG OCLN PDE7A CDC42BPB DNMT3B ZRANB1 PLEKHM2 SLC46A3 AIFM2 PLD4 CCNK CNTNAP4 NFS1 CNTNAP1 CLUL1 RASIP1 FBF1 MAML2 NKD1 ZNF783 NUP50 CARM1 CYP4F12 EMC1 SYTL1 TCIRG1 NPFFR2 BMF PDE6A LY6K NOM1 PPP2CB PHF19 CEP63 C19orf81 DMWD FUT1 APCDD1L NADSYN1 EIF2S3 AMPD3 EFHD2 ACTN1 GALNT17 FNTA EXT1 AP4S1 ALDH6A1 WFDC2 PLEKHM1 STARD10 SLC35D2 PCDHA10 NFE2 RHOB HGSNAT PCDHA5 CAST PIERCE2 LGMN ARIH1 TECPR2 ZNRF3 GASK1B IFI44L GINS4 KIRREL3 AREL1 RPL4 SOBP NEBL CAB39L CD276 JUNB PSG4 BLTP3A RABL2B TOM1L2 GULP1 STOX2 GNAZ GXYLT1 NPEPL1 PLXNB3 RCC2 AQP1 GDPD1 JAM2 LYPD1 MYH3 VDAC3 NDUFB4 MLLT11 SLC12A9 NMB MT2A S100A11 KIAA2013 PRNP KCND3 RIGI DVL3 PCID2 NLRP11 CZIB GNS PPIP5K1 DTL MFAP5 SLC10A4 DSN1 FBXL7 RTN1 RNASET2 TFDP2 LTB4R2 SYNDIG1 CATSPERG DDR2 STRADB ZNF526 TUBA1C PCDHB9 OSBP2 CCDC9B DZIP1L FGF2 CDK5R2 ARSD CEP76 ATP2B3 NAP1L1 RHNO1 FDXR MAGEL2 HKDC1 ZNF860 ZDHHC15 SLITRK6 DMC1 DLEU7 SPATA31C2 KCNIP1 PLAAT1 SLC41A3 PANX2 MET PPIL2 MGAT2 POLE2 CPSF2 EML2 OASL PPP2R5C EPHB6 PPP1R1A ADAM9 PIK3IP1 NELL2 RGS14 HLA-DQB1 MAPRE3 WNT3A SERINC2 MAVS NPPB RHBDL2 TRPM8 LAMP3 GLMP EN2 AKTIP SELENOT ITGA5 BCAN SOX2 REEP2 NCEH1 ZNF33A NANOS1 SH3GLB2 THBS2 CDC25A SVIL DHX35 EIF4G1 ZNF497 TXNDC5 ZNF440 CRLF2 ESCO2 TWSG1 HS1BP3 NFIB DUSP10 CLDN4 RAB11FIP1 ZHX2 FERMT3 PLAGL2 CAMK1G NDUFV2 TCTA CCDC88B SIGIRR ZNF853 ERFE FAM174B AXL TMEM63B PSMB8 ELFN2 COL13A1 GALNT16 TENM4 PIM3 PRDM1 DNAJA3 RNF150 ARHGEF2 TDG KIF3C C11orf96 PLA2G4A CAPG RILP SLN PAM PLPBP GPA33 CLPX GNG4 RAB38 PCDHGB6 EIF3K MARCO LSG1 TPD52L2 BDH1 GSK3B GTF2E2 SEPTIN3 CCDC117 PDE1C SRGAP1 LMBRD2 CIRSR FAM217B TLR6 RASSF3 STX3 ALKBH1 CLASRP NQO1 CDH8 ELP3 DEPP1 PSG8 GPER1 TMEM52B WWTR1 KIF26A TOP1 HOXD10 MYO3A C22orf39 CALM3 NAT16 FAT4 COL3A1 MNMIP1 RABGAP1L METTL4 PIGB CMBL CFDP1 PARP6 MTHFD1 ATOSB TMEM92 FGF21 RPGRIP1L NSMAF TP63 MYBL1 NYAP2 PDXP S100A6 GINS1 NALF2 IL11 TIMP3 PCDHB8 TMEM185B ITGB1BP2 OSR2 HTR3A L2HGDH PDGFA NRG1 GANAB SLIT2 ARL6 KCNB1 TMEM108 GTF2E1 ADAMTS7 HMSD SORL1 ESM1 MSANTD2 CAPN1 SIVA1 MAP2 ZBTB42 RTL6 SOX17 TMEM143 RAB2A GCNT1 LSR BBC3 DPP4 COL12A1 GPR62 FGFR1 FNDC7 SMOC1 TTBK1 ABCB4 HSD17B11 DNAJC4 SYN1 GTF2A1 PLA2R1 STMN2 SLC35A5 SHFL RECK EPB41L2 TMEFF1 ARVCF NMI EVPL DNAJC5 CCDC69 ATF7IP CHD5 ATAD5 CMPK2 RAD52 MATN2 ADAMTS8 DNAJC1 DEF6 ALOX5 FAM234B CRKL CXXC4 ITGB4 SLC37A1 ANGEL1 TRPA1 LUM MIS18A RAPGEFL1 GALNT8 CYP1A1 ADAM28 RAB27A LTB EID3 LPP MELK CD248 NFKB2 ERLIN2 PHF20 AOX1 SP110 COX5A ETV5 LARS2 SORCS1 SCAF1 CD37 COL22A1 IL15RA FMN1 GNG2 SLC12A8 GPC6 ALCAM ZNF708 GYG1 COL16A1 PGM5 ADCY1 SUN2 COPG1 DLL3 MKNK1 UBA5 YDJC SLC47A1 ITGB2 CHST7 DGKG GEMIN4 SMOX ZNF367 HERC3 VMAC CADM4 ZNF587 RINL QSOX2 DICER1 CLIP3 RASGRP1 STRA6 RXYLT1 RFC5 GSR MMP16 GUCD1 PML PCDH7 MAP1LC3C MBTPS1 RASD2 EPHA2 PARP8 DDAH1 ACTBL2 CHEK2 ANG KCNT1 CELF1 NCK1 ZNF404 TBCK SCN4B HDAC9 MAGEA3 STAG1 PTPN7 CDK5R1 RRM2 NUP35 CARD14 TSC22D2 TERF1 SLC9A9 SAMD9L WDHD1 POU6F2 SULT1A1 RTTN ZC4H2 RFX5 SPIDR DHRS2 MEGF8 FAIM ADAMTSL2 SNX33 SPACA6 SDC4 FAM120C GPR160 NBPF1 STMN3 TSPAN11 MGLL ESRP1 SYNM ITGBL1 WNT5A FBXO22 C1S FST CEP131 KIF3B TEDC1 GABARAPL1 WDR20 LEO1 BRINP1 PPP4R1 MGST2 TRIM2 SFTPD FAS NUP62 TCEA1 EPHX1 ALKBH7 EVL BMP1 PITPNM3 BMPER NOMO3 CALU SAMD4A INTS9 ZNF100 LLGL2 UBE2G2 LRRC4B MISP FRMD5 SUSD5 SERPINB5 IGSF3 SNX19 GPR176 FOXF1 TINCR IARS1 LIN37 AFG3L2 STXBP2 JPH1 ETFA MMP15 TMEM144 ZNF75D HLF ARMC8 ISG20 PACS2 SLC30A4 SYNE3 DENND6A FOXN3 CTSS CIBAR1 NUDT16 CILP2 OR2I1 CHCHD10 VSIG10L SYT1 OVOL2 EBF3 IGFBPL1 C1QL1 SMAD6 NCBP1 LAMC3 RNF43 TASOR KIF19 RUNDC3A GTF3C3 AK4 SULF1 CXXC5 BCR SGMS2 SLC13A3 SCN10A NUDT18 ISM2 MBP XDH CKB TIAM2 KRT14 RAB31 CLK3 PIGBOS1 OXTR SERPINA5 RAP2B PTPN18 TMPRSS3 CKMT1A FOLH1 SAE1 POLR1G EPS8L2 MED15 ZNF639 RAB6B BICDL1 ITPK1 MMP13 MYL2 FNDC3B TSEN15 FERRY3 BEND3 STRN4 GPD2 CEBPZOS ABAT PAGE2 RNFT1 CERK SLC27A6 SLCO2A1 EIF3H KCNC1 PAGE2B PIP5K1A VRK1 LTB4R ATP6V1A NWD1 NECTIN4 PODNL1 CRYBG3 LRRC69 CRIM1 ANO9 NTNG1 DCBLD2 GSK3A OSBPL10 MBNL2 ZNF280A BLOC1S6 PPP4R3A GATA2 TNFRSF14 COX6B1 P3H2 NMRAL1 RPE65 ECE2 SDR39U1 KCNK5 ZBED2 SERP1 FGD5 ADAMTS12 MGMT TCFL5 CHP1 DNAJC16 OPA1 CALHM5 ANXA4 USP8 MUC15 ADAP2 BPIFB4 WNT11 CAPN6 USP31 PSMC3IP BTBD10 IL17RC PDPN TRIM58 ORC3 MMP12 BTBD7 CASP4 SORCS3 TRAF3IP2 FGD2 CEP128 DDIT4 FER1L6 E2F1 ZEB2 ZNF45 PHETA1 KIAA1755 CYP39A1 MID1 FGFBP3 YY1 PRSS51 NUP58 OTUB2 HRH2 C20orf204 SHF LNX1 LMO2 QTRT2 GREM1 PSG5 ZFYVE21 STX10 NAPA TBXA2R PASK SH3BGRL PDGFD EVA1B ZNF430 ASS1 PCDHB16 RTCA ONECUT3 PTPRR GRWD1 YTHDF3 ATF6 ZNF85 CBX4 AFAP1L2 KLC3 REC8 RRM2B RBM48 FGD6 IGF2BP2 ASIC4 H2AC6 ZHX3 SRPX2 CIB1 APLP1 NDUFAF1 PDE3B CA8 B4GALT4 KCNH2 LMBR1 GLP2R ERLIN1 CCDC24 RPS27L UBR7 ZNF154 GABPB2 PHYHIP ASXL3 WNT9A GPAT2 RASAL1 TXNDC12 RASSF4 UHRF1 ZRSR2 CDCA2 TTC8 IRAG1 SLC1A3 HSD17B1 ANKRD9 NDUFA3 CTSL CYRIA SRP14 CPOX EME2 DPF3 ARHGAP35 DCAKD NDUFB1 IFI27L1 DMKN PSG9 WNK4 ENPP1 LMO1 FJX1 ENKD1 CLPSL1 ODF2L SOX6 BIK CASP9 POMK NAGA GYS1 UNC5CL HACD1 ITFG2 MARK3 VPS18 JPH4 SLC37A2 IL7R BTN3A2 PTPN11 MLXIPL ABCA10 NECAP2 SURF1 VAMP8 RBPMS CATSPER2 NOS3 DHRS11 APOBEC3G NCAM1 GGTLC2 TXNRD2 ULK3 CACNA2D4 G3BP2 INPP5D MAPRE1 PTGIS NUP210 ITFG1 NCSTN LRRN4 HDAC11 PLXNC1 CDA PLCXD2 SLC44A5 ZNF738 EIF2AK1 UBL7 VCX CHRAC1 FRMPD4 TDO2 RARRES2 ACP6 BASP1 JAM3 EPN3 KCTD19 OSMR PRKN GREB1 ZNF280D TBX3 BCAS3 CDKN2B CCDC25 YLPM1 ZNF225 GANC DCAF12L1 NMD3 OTOGL COL9A2 UBE2L6 WDR81 CDH4 PNMA2 HTRA1 HDAC8 CCKBR FOXM1 LENG1 TMEM131L CLEC2B STAT6 CYB5R5 USP10 CT45A1 TRPM4 TLR1 EEF2 TMEM51 CD9 IRGQ TOB1 SBK1 BCAT2 LYPD5 HMX2 ABTB1 HOOK3 BICRA TRIM47 TBL1X MTMR1 RCN3 STK32A CSF2RA PTPRF SPIRE1 CDH2 CD59 BCL2 SLC43A3 AP2A1 FRK KLHL26 RDX FLRT2 SPANXB1 SFRP1 VPS51 ALDH2 TSPOAP1 RIOX2 EMILIN1 ST3GAL6 IGFN1 DZIP3 CLEC11A PCDHA7 CYP4F11 FAP ZNF70 MYNN ERBB3 PKM WDR25 RETSAT RAC2 DOCK5 ATP11B JAKMIP2 PTPRM ALOX5AP CCDC28B PAPOLA PAX7 ICAM2 TBX4 FAM227B DOK7 MAP1A IGSF22 ADRB3 TRMT61B ZBED1 MEF2C COLEC12 DGCR2 RPL30 FBXO2 PHF5A DHFR2 DDX24 AGER ZNF473 DAAM2 POGLUT2 ROBO4 TPRA1 SCX CRACR2B NEK6 SLC30A8 ADM5 MAPKBP1 IFIT3 MAP3K6 BPNT2 POGLUT3 SLC26A9 ALDH1L2 GPRIN2 DNAJB13 SUSD2 PALD1 KIRREL2 TNC RUBCN LGR5 LEMD3 VPS36 SPX TIMELESS UACA FGD3 P2RX6 CENPV SLFN5 TUBB6 ASXL1 SKAP2 MATK DPY19L2 GSKIP GOLT1A ERCC2 TRAF3 RAD51AP1 HLA-DPA1 KCNQ2 NTM NPTXR RUVBL2 HAPLN1 SOD3 CHST15 ARHGEF33 ZNF566 EZH2 PHETA2 RALGDS IL15 TTL VPS26B THBS4 IFI44 MFSD6 VGF TAFA5 GABRA2 POU3F2 DTNBP1 DHRS1 LAMA3 TMEM245 PHYHD1 COA8 CEP250 LOXL2 MINDY1 EDN1 EPYC KCTD9 DENND1C IL32 PLA2G7 ANXA8 CACNG6 PIK3CB DMTN PKD1L2 KIF18B DNAJB6 PLEKHB1 JAZF1 PARVB GARIN2 SORBS2 RFLNB PKP3 SLC25A34 WRN OPTN NTN4 ARHGEF4 PGPEP1 OLFM1 MTCP1 SEPTIN14 GTSE1 LDLRAD4 COTL1 LARP6 UGGT1 FBXL14 PAK2 TNFSF9 RANBP1 EIF4A2 WFDC1 NCBP2 CTXND1 ESYT3 SERPINH1 CALM1 SLC24A4 RFC4 BARX2 TDP1 DOK3 UNC13D RNF157 PLXND1 FAM110D SDC3 PCNP ACTL6A CSPP1 PKHD1 IGF1R VAT1L SLC20A2 GPR27 ZNF791 ASAH1 MTCL1 GALC FSTL4 WNK1 SNCAIP CAMK2N2 ADGRG1 HK2 DNAJC17 PRTFDC1 NHSL1 NGEF ZNF300 GFRA1 RASGRP4 SLC25A29 PTPN21 ADCYAP1R1 KLHL25 CCPG1 TFRC GRIN2A WDR72 PRSS55 GPNMB SEC14L2 TCN2 PRLR PI3 BCL11B FKRP SMIM19 ENTPD6 STYXL1 CAMK2D ACVR1C ABCB9 TPGS1 RBP7 SYTL3 RCAN2 KRT86 EIF4EBP1 NIPAL2 TP53I3 VAPB ADAMTS5 ARMH1 GNB5 GRK3 TRIM36 BCL2L15 FRMPD1 MBD4 NFAM1 VAT1 RPRD1B RBL1 MTA1 LETM2 UBXN1 SELENBP1 HYDIN LAMB3 FAT1 QSOX1 YBX2 ATP13A3 CNKSR3 GNB4 H2BC21 YEATS2 ZMIZ2 TFF2 SLCO1A2 SMPX HLA-B COL5A3 RAB11FIP4 SERPINF2 DENND5A CSE1L ATP5MJ ARL13B PDZD7 ONECUT1 DOCK8 ANXA2 MAN2A1 STPG4 RNF13 KIAA0040 LTBP2 RCAN3 ADGRA2 MX2 TRMU PIEZO1 PDIA6 EARS2 USP15 POLD1 CRACR2A ACAA1 BEX4 CARD11 POLD4 KAZN GRIN3B DMRTA1 PTPRC DEPDC1 DOK4 PPP2R2A ZBTB21 NSD2 GATD1 PHLDB2 ZNF780B RNF187 LGSN KLHL23 PODXL2 ZSWIM9 RAB11FIP5 RCOR1 TMEM184A TNIP3 TRIM29 SRGN GPRIN3 GOLGA6L10 MAP3K7CL GABRA5 PDIA4 KLF2 TEX13C NMNAT3 TMEM47 IRX6 ANK3 SHISA9 GOLGA7B HTR1D ABCA7 CEACAM19 CKS1B XAGE2 HORMAD1 ANXA9 TMEM37 PLCB4 VSTM2L SLC49A3 SPP1 PDGFC RET GNAL CYP2E1 LYPLA1 XRCC1 KDELR1 TTPA PSMB9 PBK RIN3 OAS1 YPEL5 B4GALT6 SELL SCD5 PCK2 SLC18B1 TRIP13 TBK1 RRAS ADGRE2 SMPDL3B IL34 GAREM2 SNAP23 LARP4B POMT1 CABIN1 ESRRG RASSF6 IL1R2 ADCY2 ADRA2C UBE2T VPS35L SACK1E EHD2 CSGALNACT1 CNTNAP2 PRICKLE2 IVNS1ABP CTCFL DYNLT3 TULP3 USH1C CIMAP3 SLAMF7 SKP2 MARCHF10 MMP2 STAT5A CCDC92 H2BC5 PDZRN3 PCIF1 ZNF600 MSRB3 MAPDA CCDC80 PROSER3 GOLGA5 CYP27A1 HECW1 CDC45 VPS39 MAGEA10 GTF2H3 CD70 PDGFB AKR1C3 CARD6 UAP1 PARPBP TTC39A IL13RA2 FGFRL1 ANKDD1A LGALS3 SSC4D CAV1 LRRC4C DNAH2 ZC3H4 HEBP2 PRMT1 ZNF575 IFT122 DARS2 RBM42 MMP20 PLXDC1 TIPE3 KIF5C USP13 DES DHX32 BHLHE41 CLIC2 TM9SF4 SHANK1 PIP4P2 HCLS1 PMEPA1 CCDC74A KCNC3 PTPRB PTPRJ RNF26 POLL ISCA2 SEPTIN6 TSPAN5 GABRG1 ST6GAL2 CDYL LCK TAPBP BAG4 SACK1D CES3 CAD DECR1 PPFIA3 STEAP3 AGT CIP2A CDC42BPG GBP3 AMPH FSTL1 RAB12 SNX29 TENM3 KCP MROH2A SLC26A11 TNFSF15 ASH2L IGFL4 AGPS PPP1R1C VPS8 ANO2 ZAN SMG9 KPNA4 PGM2L1 ODAPH ZDHHC7 HECTD1 MN1 B3GALT4 DNAJB11 HAUS5 LIPE ANKRD11 LAMA1 YPEL2 PCDHB6 DRD1 PPM1F MCAM BEX2 PLPP4 GPR156 RHOBTB1 PLEKHA6 PSMC1 ARL6IP5 TTI1 CRY2 TGFBI GOLM2 DHRS7 EXTL3 AKT1 C5AR1 PRKCI MAK16 ZXDB COL4A3 HIC2 NPFFR1 APP PCDHGA2 UBE2QL1 PSD4 ANLN CSTA ANAPC1 TRIM14 ARHGEF16 LACTB PPP1R13L DNAJC18 PCDHA1 TBC1D23 IQCB1 HUNK RNASEH2C ALDH3B1 BEGAIN VAPA SNRPD3 PDZD8 MANEAL HR FBXO25 CERT1 MEGF10 KCNAB3 ALDOA PPP2R3A DYRK1B STING1 MMP24OS TNS1 WDR73 SLC1A5 CKAP4 TSLIG3B TLCD4 ARHGEF10L CFAP95 CHRNA4 GNG12 OXGR1 CACFD1 TRIM59 ZSCAN2 WDR31 MGAM SYTL5 SQOR ZNF385B IVL SPTLC2 S100A4 TMEM41A TYRO3 SLC15A3 IFIH1 CARD16 TTC7B CDK5RAP1 SP140 BIRC7 RTF1 TNFSF12 MAP3K20 SMARCA1 NFE2L1 TRANK1 CCDC32 POFUT1 PRR12 FBXO46 NECTIN3 TSPAN9 HEPHL1 LAMC2 XRCC3 KCNJ4 PCDHB13 ANAPC13 ALDH4A1 UQCC1 SPMIP9 AQP7 CPA4 PLCB2 FBXO42 YARS1 FANCM INF2 SYK GOLGA7 BACE2 CD33 MVP HAVCR2 RPL39L SNAPC1 THAP12 SNCB PRSS23 FAM216A P4HA1 TRADD VOPP1 GPX3 LIN52 CFHR3 PHLDA3 RSPO4 PTN G2E3 SPHK2 GABRB3 ANXA8L1 CFL2 TMEM266 GMFG SLC4A5 ZNF117 MSL2 TRAPPC9 LAMC1 ZNF703 RTL5 CHRM4 KLK6 TPX2 POLQ PLOD1 QPCTL CIB2 TMEM43 SLC9D1 TMEM59 CLMN DEFB124 SCARA3 PFN2 GDF15 KRT7 ALPK2 DUSP9 DIAPH3 KCNJ14 TRIP11 OGFRL1 MON2 IGFL3 CNTN4 CYTH4 NECTIN2 SCAMP5 PLAUR MAT2A GOLIM4 AHSA1 DYSF SENP5 CCDC134 PMP22 GLUL RND2 ATF5 TFG GRM8 GALNS DNAH17 ERF ATOH8 VMP1 PELI3 LBP ADIPOR2 FOXS1 RBP1 DDHD2 RNF217 EYA2 RNF207 CDK20 KCTD8 VLDLR CFAP36 UBXN8 COMMD2 ADORA2A LCTL AK9 TMEM101 BCL2L12 OSBPL9 UBE2V2 SH2D3C PPP4R4 RSL24D1 SENP2 NLRP5 DDB2 GCNA ETV7 DBR1 MBTPS2 WARS1 SLCO4A1 C14orf39 KLHL30 SNCG MDM2 IRF1 ACTG2 NAA50 DLGAP4 LGALS3BP ARMCX1 PLEKHA7 SDHAF4 SQSTM1 TSPAN7 ENTPD5 SARDH KALRN OTUD1 ZNF277 PIGX MB21D2 CDC42EP3 DDR1 ASPH LOX CBX1 ZNF114 PACSIN2 GBP4 MCM4 NTF3 TWIST2 MYOM3 IKBKB RRAS2 TSC22D3 TUBGCP3 MAGEB17 APMAP NACAD LARGE1 ATG2B COL11A2 TMED10 CBLN2 HOMER1 IZUMO1 ZNF311 ASB9 PLPP2 SMARCD2 PRDX3 MMP9 TFEB KISS1 CLIC3 SGK1 PYCR2 DDI2 TBCCD1 ASTN1 ADAMTSL1 ZNF513 CSF2 ZDHHC1 RGL1 RIBC1 ZBED4 NUP155 XPNPEP3 PLEKHG4 IVD ERO1A BRF1 VIPAS39 ROR1 C14orf132 DYNC1H1 CKMT1B HTRA3 MOV10L1 CCN1 MT1E SRP54 MXD4 TEK FOXP1 DNAAF11 MFN2 BORCS8 CORO6 ADAM12 SLC25A6 ECT2 RTN4RL1 ACSM1 FGF14 ADGRE5 PEX16 ZNF841 TGM2 HEXA NEU4 DENND2C SCRN2 TMT1A HTR2A B4GALNT2 ZXDA TP53BP1 DACH1 ATP8B4 MYOF SEL1L GP1BA WHAMM DOK6 HOXC13 BABAM2 MYLK2 SPPL2A FMO5 CCNDBP1 CD47 PARP10 COL20A1 PRSS2 RHBDD2 C15orf40 TIAM1 PLSCR4 ACE UNC5D TMEM39A NRDE2 PLEKHD1 PPM1L C17orf67 KSR1 P2RX7 RSPH3 BCAM HPSE NPBWR1 SAPCD2 FBXL13 CORO1C GTF2IRD2B PLCXD1 SHE ADO TRAM2 CA11 PLXNA4 NAPRT DEPDC1B KCNN4 CDH24 PLEKHO2 DMPK SLC25A21 DCTN1 FAM117B RENBP TNFRSF8 ZC2HC1C SMIM1 VASN GTF2IRD2 AJUBA DEPTOR PLPP5 ASMTL HSP90AA1 TJP3 B4GAT1 CDC23 ADGRF1 PRTG BAG1 HASPIN SCN2A EDIL3 ZNF33B INHBA SANBR DENND2A UFC1 SFXN3 NEFL TM9SF1 BORCS7 ISY1 AP3M2 PAPPA C3 SLC2A6 NDOR1 RASL11B GSN PLEKHG1 PAAF1 FBLN5 MRAS NFKBIL1 SPTBN5 KLHL3 SAT1 FILIP1 KNDC1 PPP1R1B PLD1 KRT75 SP100 IKBKE MLPH CLCN6 ARHGAP19 BTBD16 FOXRED2 C3orf80 TPM1 ZNF850 LIME1 CEP70 PRKCH ALDH16A1 ATP2B2 NKAIN4 OCIAD2 CTAG2 CDKN1A SIPA1L2 SETD3 ZNF365 ARMC1 ORAI2 MTHFD2 ITGAM PNRC1 TVP23C HMGXB4 B2M RPLP1 SLC17A5 HNMT MITF KAT6A RALBP1 NSD3 TSPAN1 FOSL2 PAGE1 MROH6 C5orf46 CSPG5 TGFBR2 VPS16 MS4A15 JOSD1 EMC10 VRK3 MRPS22 FADS6 FKBP4 JUP PRKDC ERCC1 PCTP HLA-DPB1 NMNAT2 NUBPL FADS1 IYD CBX6 ABCC10 TACC1 SELENOW PCSK1N NOMO2 AMH TM4SF1 DHX34 UBE3C KCNJ15 SHROOM1 PFAS PWWP3B FUZ NCAN HDHD5 SELENON MICOS10 SYCP2 KLHL5 NOS2 GALNT11 FBXL15 PPP5C APOE LAPTM5 ZNF512B C1orf116 STYK1 PATZ1 ACCS DLG2 HPS3 SEC11A ALDH1L1 CDCA4 TRIML2 COL28A1 ZNF814 VPS13D GATA5 CEBPD SBK2 ADGRL4 TUBA3C BTN2A2 NDRG4 BAG5 SMC4 HID1 PHF21B FYTTD1 ARG2 KYNU TTI2 IFI35 SNX1 MUC20 KLF11 PPP1R13B THEM6 FBXO45 EIF5 SPDYE2 FUS FAM3C TMC6 KIAA1217 DNAH5 PDCD10 NLRP1 EXT2
